Paper: PMC8936189
Gene lists read by software from the paper's tables and supplementary files (Rummagene). Names were converted to human gene symbols, whatever the organism studied; row order is not kept.

Column: DataSheet_1.docx-0-Gene
Caption: used. The sequences of the specific primers used in this study are shown in **Supplementary Table S1**  Click here for additional data file
Genes (9): CXCL2 CXCL3 CXCL8 GAPDH IFNAR1 IFNAR2 IFNB1 MMP1 MMP9
